Source: Rummagene, which extracts columns of genes from supplementary tables. Genes are given as human symbols even where the study used another organism, and not in the table's order.

Genes (5): CBX4 RANBP2 SAE1 UBA2 UBE2I
Column: jcav08p3226.nxml--Gene
Caption: 19 potential SNPs were selected from RANBP**2**  Tag-SNPs results for GC in sumolytion-related genesRANBP2UBE2ICBX4UBA2SAE1

Paper: PMC5665038
